Paper: PMC5822465
Gene lists read by software from the paper's tables and supplementary files (Rummagene). Names were converted to human gene symbols, whatever the organism studied; row order is not kept.

Column: mp20175a.nxml--Gene
Caption: five genes, DRD2, PRRC2C, C3orf84, ANO10 and ASXL3, that attained genome-wide significance for tiredness (**Table 2**)  The genome-wide significant genes from the UK Biobank tiredness phenotype and the significance values for the same genes using the neuroticism, SRH and grip phenotypes, also in the UK Biobank sampleDRD2PRRC2CC3orf84ANO10ASXL3
Genes (5): ANO10, ASXL3, CIMIP7, DRD2, PRRC2C
